Gene lists read by software from the paper's tables and supplementary files (Rummagene). Names were converted to human gene symbols, whatever the organism studied; row order is not kept.

Genes (198): SERAC1, TFAP2A, MN1, ACTG1, WFS1, CDT1, ALMS1, MARVELD2, SERPINB6, BSND, CIB2, SNAI2, GNAI3, COL4A5, DNMT1, POU4F3, PCDH15, BTD, SIX1, RDX, RPS6KA3, USH1G, TMIE, HOMER2, CDH23, SLC17A8, AIFM1, LHFPL5, SLC26A5, AFG2A, OPA1, TECTA, SF3B4, SLC4A11, PAX3, GJB6, HGF, DSPP, ANKH, GREB1L, LRP2, ORC6, NLRP3, GIPC3, MYO6, FGFR2, BMP4, GRHL2, ORC4, KCNE1, NEFL, SLITRK6, OTOG, TBC1D24, COCH, AMMECR1, CLDN14, EDNRA, DHODH, STRC, EPS8L2, SALL4, MAN2B1, SLC26A4, HSPA9, DMXL2, TPRN, ORC1, GJB3, POU3F4, S1PR2, ARSG, COL9A1, OSBPL2, HAAO, CRYM, CHSY1, KMT2D, CLRN1, RMND1, USH1C, CDKN1C, P2RX2, ILDR1, ESPN, TCOF1, CEP250, FOXI1, DIAPH1, POLR1D, SLC33A1, CABP2, TWNK, CDC14A, TNC, SLC19A2, PNPT1, KCNJ10, MYH14, EYA4, GSC, HOXB1, CACNA1D, PDZD7, PEX6, GJB2, CHD7, SYNE4, SMPX, PEX1, SLC12A2, SUCLA2, ADGRV1, PEX26, COL9A3, PJVK, SLC52A3, COL11A2, GSDME, USH2A, HARS2, SOX2, FGF3, MYO3A, TUBB4B, TMC1, PLS1, MANBA, MSRB3, PAX2, ABHD12, SGPL1, GATA3, LARS2, ATP1A3, LMX1A, CEACAM16, KIT, SLC29A3, COL11A1, FGFR3, NARS2, HOXA2, LOXHD1, SEMA3E, PRPS1, SALL1, OTOGL, ATP2B2, GPSM2, COL9A2, GRXCR1, LRTOMT, FGF10, MASP1, KDM6A, PTPRQ, MYH9, SUCLG1, PLCB4, SOX10, NDP, EFTUD2, COL4A4, SMAD4, KCNQ4, MPZL2, DCAF17, KARS1, EPS8, WHRN, HSD17B4, COL4A3, OTOA, CISD2, ATP6V1B2, ESRRB, SLC52A2, OTOF, CLPP, MITF, ATP6V1B1, WBP2, FDXR, COL2A1, TMPRSS3, CCDC50, TRIOBP, EYA1, BCS1L, MGP, MYO7A, CEP78, EDN3, KCNQ1, TIMM8A, MYO15A, POLR1C
Column: sj-docx-1-ohn-10.1177_19160216251345471.docx-0-SUPPLEMENTARY_TABLE_1_HearSeq_v7_0

Paper: PMC12277553
